Paper: PMC6554258
Source: Rummagene, which extracts columns of genes from supplementary tables. Genes are given as human symbols even where the study used another organism, and not in the table's order.

Column: 13311_2018_Article_702.nxml--mRNA
Caption: Table **1**  Candidate mRNAs and protein-coding genes for inhibition therapies in GBMEGFRTERTSTAT3Gli-1Notch1MycWntPI3KNF-κBEZH2POU3F2SALL2SOX2OLIG2
Genes (8): EGFR, EZH2, OLIG2, POU3F2, SALL2, SOX2, STAT3, TERT
